Paper: PMC6607059
Source: Rummagene, which extracts columns of genes from supplementary tables. Genes are given as human symbols even where the study used another organism, and not in the table's order.

Column: fpls-10-00814.nxml--Code; Table_1.xlsx-Table_S1-Unnamed_1; Table_1.xlsx-Table_S12-Unnamed_1; Table_1.xlsx-Table_S13-Unnamed_1; Table_1.xlsx-Table_S14-Unnamed_1; and 2 more
Caption: developmental or collection origin, and the germplasm pools they belong to is given in **Table 1**  List of the inbred lines used in this study and information of their maturity groups, the developmental origins, the sector/ownership and the germplasm pools they belong toIL1IL2IL3IL4IL5IL6IL7IL8IL9IL10IL11IL12IL13IL14IL15IL16IL17IL18IL19IL20
Genes (19): IL17A IL19 IL11 IL20 IL13 IL4 IL9 IL3 IL18 IL10 IL6 IL15 CXCL8 IL16 IL5 TXLNA IL2 IL1A IL7

Column: Table_1.xlsx-Table_S17-Unnamed_2
Caption: leaf developmental stage and 12-to 16- (in C and N) leaf developmental stage (see **Supplementary Table 1**)  Click here for additional data file
Genes (6): IL10 IL15 IL18 IL2 CXCL8 IL7

Column: Table_1.xlsx-Table_S17-Unnamed_5
Caption: leaf developmental stage and 12-to 16- (in C and N) leaf developmental stage (see **Supplementary Table 1**)  Click here for additional data file
Genes (5): IL13 IL6 IL19 IL16 IL7

Column: Table_1.xlsx-Table_S17-Unnamed_6; Table_1.xlsx-Table_S17-Unnamed_10
Caption: leaf developmental stage and 12-to 16- (in C and N) leaf developmental stage (see **Supplementary Table 1**)  Click here for additional data file
Genes (5): IL15 IL2 IL10 IL18 CXCL8

Column: Table_1.xlsx-Table_S17-Unnamed_8
Caption: leaf developmental stage and 12-to 16- (in C and N) leaf developmental stage (see **Supplementary Table 1**)  Click here for additional data file
Genes (5): IL17A IL3 IL5 IL20 IL1A

Column: Table_1.xlsx-Table_S17-Unnamed_11
Caption: leaf developmental stage and 12-to 16- (in C and N) leaf developmental stage (see **Supplementary Table 1**)  Click here for additional data file
Genes (7): IL20 IL11 IL9 IL16 TXLNA IL5 IL4
